Paper: PMC8162307
Source: Rummagene, which extracts columns of genes from supplementary tables. Genes are given as human symbols even where the study used another organism, and not in the table's order.

Column: NIHMS1694732-supplement-Supplementary_Tables.xlsx-4_CCA_cluster_markers-Unnamed_2
Caption: associated with host traits such as age, height, weight, sex, and body mass index (**Supplementary Table 1**)
Genes (86): ACTN1 ADGRG1 ADTRP AIF1 APBA2 ASCL2 BHLHE40 C1orf162 C1orf21 CCL3L1 CCL4 CCL5 CCR10 CCR4 CCR6 CCR7 CD4 CD7 CD8A CD8B CENPF CMC1 CMKLR1 CTLA4 CTSH CX3CR1 CXCR3 CYSLTR1 DPP4 DUSP4 FABP5 FCGR3A FCGRT FGFBP2 FHIT FOXP3 FXYD7 GATA3 GNLY GZMA GZMB GZMH GZMK H1-5 HLA-DQA1 HLA-DRA HPGD IKZF2 IL2RA IL7R KLRB1 KLRD1 KRT1 LEF1 LGALS3 LMNA LYAR MKI67 MT-ATP6 MT-CO3 MT-ND3 MYBL1 NEFL NELL2 NKTR PASK PCLAF PDE4D PRSS23 RTKN2 SESN3 SLC40A1 SPART ST8SIA1 STMN1 TBC1D4 TCEA3 TIGIT TNFRSF18 TOX TSHZ2 TTN TYMS USP10 YBX3 ZC3H12D

Column: NIHMS1694732-supplement-Supplementary_Tables.xlsx-4_CCA_cluster_markers-Unnamed_11
Caption: associated with host traits such as age, height, weight, sex, and body mass index (**Supplementary Table 1**)
Genes (23): BTLA CCR4 CCR5 CCR6 CCR7 CD244 CD27 CD38 CD4 CD69 CD8A CXCR3 DPP4 FAS HLA-DRA ICOS IL2RA IL7R KLRB1 PDCD1 PTGDR2 SELL TIGIT
